Gene lists read by software from the paper's tables and supplementary files (Rummagene). Names were converted to human gene symbols, whatever the organism studied; row order is not kept.

Genes (22): ADCY2, ANGPT2, ASPN, BANK1, CD34, CD93, CDH5, CILP, DLL4, EMCN, FLT1, FRY, GHR, ITM2A, KDR, MBOAT1, OGN, OMD, PDGFD, PRELP, PTPRB, RHOJ
Column: mmr-20-02-1716.nxml--Gene_symbol
Caption: downregulated DEGs in the yellow and turquoise subnetwork are shown in OA (Fig. 3B; **Table II**)  Genes in the turquoise and yellow WGCNA-PPI common subnetworksADCY2ASPNBANK1CILPCMAHPFLT1FRYGHRMBOAT1OGNOMDPDGFDPRELPRHOJANGPT2CD34CD93CDH5DLL4EMCNITM2AKDRPTPRB

Paper: PMC6625433
